Paper: PMC12709896
Gene lists read by software from the paper's tables and supplementary files (Rummagene). Names were converted to human gene symbols, whatever the organism studied; row order is not kept.

Column: main.nxml-Table_1-Code; mmc1.docx-1-Code
Genes (13): KRT1, KRT10, KRT14, KRT15, KRT16, KRT17, KRT18, KRT19, KRT3, KRT4, KRT5, KRT7, KRT9
